Paper: PMC12440795
Gene lists read by software from the paper's tables and supplementary files (Rummagene). Names were converted to human gene symbols, whatever the organism studied; row order is not kept.

Column: fendo-16-1653567.nxml-Table_1-Key_factor
Genes (6): TIMP2, GDF11, ALB, SERPINF1, HSD11B1, PF4
